Paper: PMC8464664
Gene lists read by software from the paper's tables and supplementary files (Rummagene). Names were converted to human gene symbols, whatever the organism studied; row order is not kept.

Column: ijms-22-09684.nxml--Gene_Name
Caption: Among the significant CR-APA events, the top 10 significant events are listed in **Table 5**  Top 10 significant alternative polyadenylation events in the coding region (CR-APA) between A549 mock-treated and SARS-CoV-2 infected cellsGLRX5UBXN6SLC3A2ARIH2DVL3DEF8SIAH2SNHG7LTBP2S100A16
Genes (10): ACAT2, ACTN4, ALDH1A1, ARL4C, H3-3A, HNRNPA2B1, MYH9, PMEPA1, RPL15, S100A6

Column: ijms-22-09684.nxml--Gene
Genes (9): ARIH2, DEF8, DVL3, GLRX5, LTBP2, S100A16, SIAH2, SLC3A2, UBXN6
